Paper: PMC10121712 (part 23 of 38)
Source: Rummagene, which extracts columns of genes from supplementary tables. Genes are given as human symbols even where the study used another organism, and not in the table's order.

Column: 41467_2023_37437_MOESM11_ESM.xlsx-Oligodendrocytes_6_8-Unnamed_0
Caption: compared to all other cell states in the same cell type (Supplementary Datasets 7, **8**)  Supplementary Dataset 8
Genes (2251): AATF ABCA2 ABCA9 ABCB7 ABCC1 ABCC4 ABCD4 ABCF3 ABCG1 ABHD12 ABHD12B ABHD2 ABHD3 ABHD6 ABITRAM ABL2 ABTB2 ACBD3 ACBD4 ACBD6 ACSBG1 ACSL1 ACSL3 ACSS2 ACTB ACTG1 ACTN2 ACTR6 ACVR1B ACVR1C ADAM10 ADAM12 ADAM19 ADAMTS14 ADAMTS18 ADAMTS19 ADAMTS4 ADAMTS8 ADAMTSL3 ADCY3 ADD1 ADD2 ADD3 ADGRB3 ADGRL1 ADGRL3 ADIPOR2 ADPRM AEBP2 AFDN AFF3 AFF4 AFG1L AFG2A AFMID AGA AGAP1 AGAP3 AGAP9 AGBL5 AGER AGO3 AGPAT1 AGPAT3 AGPAT4 AGRN AGTPBP1 AHI1 AHSA1 AK3 AK4 AK5 AKNA AKR1A1 AKR1B1 AKT3 ALCAM ALG12 ALKBH3 ALKBH5 AMBRA1 AMD1 AMER2 AMZ1 ANAPC15 ANK3 ANKIB1 ANKMY1 ANKRD12 ANKRD13A ANKRD18A ANKRD36 ANKRD36C ANKRD37 ANKRD46 ANKRD49 ANKRD50 ANKRD6 ANKS1B ANKZF1 ANLN ANO4 ANP32A ANTKMT ANXA4 AP2B1 AP3M1 APBB2 APCDD1 APOD APOO APP AQP11 ARAF ARAP2 ARB2A ARFIP1 ARGLU1 ARHGAP12 ARHGAP17 ARHGAP22 ARHGAP23 ARHGAP24 ARHGEF28 ARHGEF7 ARID1B ARID3A ARID4A ARID4B ARID5B ARL13B ARL17A ARMC9 ARMCX4 ARNT ARPP21 ARRDC2 ART3 ASB13 ASPA ASPHD1 ASTN1 ASTN2 ASXL3 ATF3 ATF4 ATF7IP ATG14 ATM ATOH8 ATOSA ATP11A ATP1A1 ATP1B1 ATP2B4 ATP2C2 ATP5F1E ATP6V0A1 ATP6V0D2 ATP6V1A ATP6V1D ATP6V1F ATP6V1G1 ATP6V1H ATP8A1 ATP8B1 ATP9B ATRX ATXN7 ATXN7L2 AUTS2 AZIN1 B2M B3GALT4 B3GAT1 B3GLCT BAALC BAG3 BAHCC1 BAIAP2L1 BAMBI BANP BAX BAZ1A BAZ2B BBS2 BBX BCAR1 BCAS1 BCAS2 BCAT1 BCDIN3D BCL2L1 BCL6 BCL7C BCLAF1 BCR BDH1 BECN1 BEST1 BEX1 BHLHE41 BICRAL BIN1 BIRC6 BLMH BLTP2 BLTP3A BMP2K BMP8A BMPER BNIP3L BOLA1 BPNT1 BPTF BRCC3 BRD3OS BRD9 BRF1 BRINP2 BRMS1L BROX BRWD1 BST1 BTBD10 BTBD8 BTG2 BTG3 BTN2A1 C10orf90 C11orf65 C18orf21 C19orf25 C1orf162 C1orf198 C2CD2 C2orf92 C5orf34 C6orf89 C8orf33 CA13 CA14 CA2 CA5B CAAP1 CACNA1E CACYBP CADM2 CALD1 CALM1 CALN1 CALR CAMK2N1 CAMSAP1 CAMTA1 CAPRIN2 CARNS1 CARS1 CASC3 CAST CASZ1 CAT CATSPERT CBFA2T2 CBFB CBR1 CC2D2A CCAR1 CCDC107 CCDC127 CCDC146 CCDC15 CCDC167 CCDC200 CCDC82 CCDC85C CCDC88A CCND3 CCNH CCNJ CCNL1 CCNQ CCNY CCSER2 CCT4 CCT7 CD164 CD22 CD58 CD82 CDC14B CDC42BPB CDH11 CDH13 CDH2 CDH20 CDH26 CDH3 CDH4 CDH8 CDK12 CDK17 CDK18 CDK19 CDK6 CDKL1 CDKL2 CDKN1B CDKN1C CDKN2A CDON CDS2 CECR2 CENPC CEP120 CEP15 CEP162 CEP19 CEP290 CEPT1 CERCAM CFAP20 CFAP263 CFAP44 CFAP54 CFAP97 CFDP1 CGGBP1 CGRRF1 CHD7 CHD8 CHLSN CHODL CHORDC1 CHPT1 CHRNA6 CHST3 CHSY3 CHURC1-FNTB CIAPIN1 CILK1 CIP2A CIRBP CKB CLASP2 CLCA4 CLCN4 CLDN14 CLDN15 CLIC4 CLIP2 CLIP4 CLK1 CLK4 CLMN CLPB CLSTN2 CNDP1 CNMD CNNM4 CNP CNPY1 CNST CNTN1 CNTN2 CNTNAP2 CNTNAP3 CNTNAP4 COA7 COL18A1 COL25A1 COL6A1 COLGALT2 COLQ COMMD10 COMMD2 COQ9 CORO1C CORO2B COX5B CPD CPEB1 CPEB2 CPNE2 CPPED1 CPQ CPXM2 CRB2 CRBN CREB1 CREB5 CREG2 CRLF3 CRTC3 CRYAB CSMD2 CSMD3 CSNK1A1 CSNK2A2 CSPP1 CSRNP2 CSRNP3 CSRP1 CSTF2 CTBP2 CTBS CTDSP1 CTDSPL CTIF CTNNA2 CTNND2 CTR9 CTSF CTTN CTTNBP2 CUEDC2 CUL4A CYB5R1 CYB5R2 CYBRD1 CYFIP2 CYP2E1 CYTH1 DAAM1 DAAM2 DAB2IP DACT3 DAP DAPK2 DARS1 DCAF10 DCBLD1 DCBLD2 DCP1B DCTN2 DCUN1D4 DDHD1 DDIT4 DDR2 DDX10 DDX17 DDX25 DDX50 DDX52 DDX60 DECR1 DEDD2 DENND2A DENND4B DENR DEPDC1B DEPTOR DET1 DGKD DGKG DGKZ DGLUCY DGUOK DHCR7 DHFR DHODH DHRS7B DIP2B DIRAS2 DIS3L2 DISC1 DIXDC1 DLC1 DLG1 DLG2 DLL1 DMAC1 DMXL1 DNA2 DNAJA1 DNAJA4 DNAJB1 DNAJB14 DNAJB2 DNAJB6 DNAJC24 DNAJC30 DNAJC6 DNAL1 DNASE1 DNM2 DOCK1 DOCK10 DOCK4 DOCK9 DOP1B DPF3 DPH6 DPP6 DPY19L1 DPY19L3 DPYD DRD4 DSCAML1 DSE DST DTD1 DTNA DTX4 DUSP1 DUSP22 DYM DYRK1A DYSF E2F4 E2F6 EAF1 EAF2 EBPL ECE1 ECI2 EDA EDIL3 EEF1D EEFSEC EEIG1 EEIG2 EEPD1 EFCAB11 EFHD1 EFL1 EFNA1 EFR3B EGLN3 EGR1 EHBP1 EIF2S1 EIF2S2 EIF3D EIF4A1 EIF4E2 ELAPOR2 ELAVL3 ELF2 ELL ELL2 ELMO1 ELOVL2 ELOVL5 ELOVL7 ELP6 EMC10 EMC3 EMC4 EML1 EML2 EML5 ENO4 ENOX1 ENOX2 ENPP2 EPB41L1 EPB41L2 EPB41L3 EPB41L4B EPC2 EPHA3 EPHB1 EPN2 EPS15 ERAP1 ERBB4 ERC2 ERCC3 ERCC6 ERCC6L2 ERGIC1 ERGIC3 ERMARD ERMP1 ERRFI1 ESCO1 ESF1 ESRRG ETFA ETNK1 ETS1 ETV5 EVI5 EXD2 EXOC6B EXOC7 EXOSC2 EXTL2 EYA4 FA2H FAM107B FAM114A1 FAM114A2 FAM131C FAM13B FAM13C FAM149B1 FAM169A FAM171A1 FAM174A FAM178B FAM181B FAM193B FAM241A FAM32A FAM3C FAM78B FANCL FAR1 FAR2 FARS2 FAT1 FAXDC2 FBH1 FBLN2 FBN1 FBXL7 FBXO21 FBXO28 FBXO32 FBXO38 FBXO4 FBXO7 FBXW11 FBXW7 FCHO1 FDFT1 FDPS FECH FEM1C FERRY3 FGD4 FGF13 FGGY FHIP1B FHIT FICD FIGN FKBP14 FKBP4 FKBP5 FKTN FLNB FLOT1 FLOT2 FLYWCH2 FMNL2 FNIP2 FOS FOXK1 FOXO3 FREM2 FRMD5 FRMD6 FRS2 FRZB FSCN1 FSD1L FSD2 FUBP1 FUCA2 FUS FUT8 FUT9 FXR1 FYN GAB1 GAB2 GABARAPL1 GABRB1 GABRG3 GADD45B GADD45G GALNS GALNT10 GALNT13 GALNT15 GALNT6 GARNL3 GAS6 GAS7 GASK1B GATM GBF1 GCA GDAP2 GDE1 GEMIN2 GEMIN8 GFOD1 GFOD2 GHR GIT1 GK5 GLCE GLIPR2 GLRX5 GLS2 GLUL GMDS GNAO1 GNAQ GNG8 GNPDA2 GNPNAT1 GOLGA4 GOLGA7 GOLGB1 GOLPH3 GORASP2 GOSR1 GOT1 GPATCH8 GPD1 GPHN GPI GPIHBP1 GPM6B GPR137B GPR137C GPR155 GPR158 GPR17 GPR37 GPR62 GPSM1 GPT2 GRAMD2B GREB1L GREM1 GRIA2 GRIA3 GRIA4 GRID1 GRIN2A GRK3 GRM3 GRPEL1 GSAP GSN GSTP1 GTF2E1 GTF2F2 GTF2H1 GTF2IRD1 GTPBP1 GTPBP8 GUCY1A2 GUF1 GYG1 H2AC6 H2AC8 H2BC11 H2BC15 H2BC18 H2BC21 H2BC5 H4C5 HADHA HAGHL HAPLN2 HARS1 HAX1 HBP1 HBS1L HCN2 HDAC2 HDAC7 HECTD2 HECTD4 HECW2 HEPN1 HERC4 HERPUD2 HHIP HIKESHI HINT2 HINT3 HIP1 HIP1R HIPK2 HIPK3 HIRIP3 HIVEP2 HIVEP3 HK2 HLCS HLF HMGB2 HMGCR HMGCS1 HMGN3 HMX1 HNMT HNRNPA2B1 HNRNPA3 HNRNPDL HNRNPU HOMER2 HPRT1 HS3ST5 HSD11B1 HSD17B4 HSDL1 HSP90AA1 HSP90AB1 HSPA1A HSPA1B HSPA4 HSPA4L HSPA5 HSPA6 HSPA8 HSPA9 HSPB1 HSPBAP1 HSPD1 HSPE1-MOB4 HSPH1 HYCC1 HYDIN IAH1 IBTK ICE1 ID3 IDNK IER2 IFFO2 IFIT1 IFNGR2 IFTAP IGDCC3 IGF1R IGF2R IKZF2 IKZF4 IL11RA ILDR2 IMP4 INF2 INPP4A INPP4B INPP5F INSIG1 INSIG2 INSYN2A INTS12 INTS6 INTU IP6K3 IPMK IPO8 IPO9 IQCB1 IQCJ-SCHIP1 IQGAP1 IRAK2 IREB2 ITCH ITGA2 ITGA2B ITGAV ITGB3BP ITGB8 ITM2A ITM2B ITPA ITPKB ITPR1 ITPR2 ITPRIP ITSN2 IVNS1ABP IWS1 IZUMO4 JAKMIP3 JAM3 JARID2 JAZF1 JPT2 JUN JUNB JUND KALRN KANK1 KANK4 KANSL1 KAT14 KAT6B KCNA2 KCNAB1 KCNB2 KCND3 KCNH1 KCNH3 KCNH5 KCNH8 KCNIP4 KCNJ10 KCNK1 KCNK13 KCNMB3 KCTD16 KCTD3 KDM2B KDM3A KDM5B KDM5D KDM6A KDM7A KEL KHDRBS1 KHK KIAA0319L KIAA0930 KIAA1217 KIF13B KIF19 KIF1A KIF1B KIF21A KIF21B KIF3C KIF5B KIF5C KIFBP KIRREL3 KIT KLF13 KLF3 KLF6 KLF7 KLHDC10 KLHL13 KLHL2 KLHL20 KLHL24 KLHL3 KLHL32 KLHL4 KLHL5 KLHL8 KLRD1 KMT2C KMT2E KMT5B KMT5C KRT10 L3MBTL1 LAMA2 LAMTOR1 LAMTOR4 LANCL1 LAP3 LARP6 LATS1 LCA5 LCNL1 LDB2 LDB3 LDHB LDLRAD3 LDLRAP1 LGR4 LGR5 LHFPL2 LHFPL3 LHFPL6 LIMCH1 LIMD1 LIMS1 LIN54 LIN7B LINS1 LIPE LLGL1 LMNA LMOD1 LMTK3 LOC102724023 LONP2 LONRF1 LONRF2 LPAR1 LPGAT1 LPP LRAT LRATD2 LRIG1 LRIG3 LRMDA LRP1 LRP11 LRP1B LRP2 LRP4 LRP6 LRRC1 LRRC28 LRRC4B LRRC4C LRRC63 LRRC7 LRRC8B LRRC8D LRRTM2 LRRTM3 LSAMP LSMEM2 LSS LTBP1 LUC7L LUC7L3 LYRM7 LYSMD2 LZIC MAB21L3 MACROD2 MAD2L1BP MAEA MAEL MAFF MAG MAGEC3 MAGED1 MAGED2 MAL MAMDC2 MAML2 MAML3 MAN2A1 MANBA MANEA MANF MAP1A MAP1B MAP1LC3A MAP2K5 MAP3K2 MAP4K3 MAP4K4 MAP4K5 MAPK10 MAPK1IP1L MAPK6 MAPKBP1 MARCHF1 MARCHF3 MARCHF6 MARK1 MAT2A MATN2 MBNL2 MBOAT2 MBP MCC MCCC1 MCL1 MCM6 MCM9 MCMBP MCMDC2 MDGA2 MEAF6 MED23 MED31 MED8 MEIS1 MEIS2 METTL17 METTL21A METTL24 METTL25 MFGE8 MFSD11 MFSD6 MGAT5 MGST3 MICAL2 MICAL3 MICU1 MIF4GD MINPP1 MIOS MIPEP MIPOL1 MISFA MITF MKKS MLEC MLLT10 MMP24 MMS22L MN1 MNS1 MNT MOB3B MOB4 MOBP MOGS MORF4L1 MORF4L2 MOSMO MPDU1 MPDZ MPLKIP MPP2 MPPE1 MRAP MRM2 MRPL1 MRPL13 MRPL14 MRPL17 MRPL2 MRPL21 MRPL27 MRPL33 MRPL34 MRPL43 MRPL51 MRPL58 MRPS18A MRPS27 MRPS34 MRPS35 MRTFB MSANTD2 MSI2 MSMO1 MT-CO1 MT-CO3 MT-CYB MT-ND3 MT-ND4 MT2A MTCH1 MTG2 MTHFD1L MTHFSD MTMR11 MTMR14 MTMR3 MTMR4 MTMR8 MTRR MTURN MVB12B MXD1 MXI1 MYEF2 MYH15 MYH7B MYL12B MYO10 MYO1E MYO5B MYO6 MYO9B N4BP2 NAA16 NAALAD2 NAALADL2 NAB1 NAGLU NAMPT NAP1L4 NARS1 NARS2 NASP NAV1 NBPF1 NCALD NCAM2 NCBP2AS2 NCK1 NCKAP5 NCOA5 NCOA6 NCOA7 NCOR1 NDE1 NDFIP1 NDFIP2 NDRG1 NDST3 NDUFA12 NDUFA2 NDUFA6 NDUFAF1 NDUFAF2 NDUFB10 NDUFB11 NDUFB4 NDUFB5 NDUFB9 NDUFS4 NECAB1 NEK3 NENF NEO1 NEURL1B NFAT5 NFATC1 NFATC2 NFIA NFIC NFIL3 NFIX NFKBIA NFKBIZ NFYB NHLRC3 NHP2 NINJ2 NIT1 NKAPD1 NKD1 NKTR NKX6-2 NLGN1 NLK NME4 NME6 NME9 NOB1 NOC2L NOC3L NOL10 NOL11 NOL9 NOM1 NOP58 NOX4 NPAS3 NPC1 NPTX2 NR1D2 NR2F1 NR4A1 NRG2 NRXN3 NSA2 NSD3 NSG1 NSMCE1 NSMCE2 NT5DC1 NTM NTN5 NTRK2 NUAK1 NUAK2 NUCKS1 NUDT7 NUFIP1 NUFIP2 NUP50 NUP54 NUP85 NUPR1 NUS1 OAT OBI1 OCIAD1 OLA1 OLIG1 OPALIN OPCML OPN3 OR2M4 ORC5 OSBPL11 OSBPL1A OSBPL9 OSGEPL1 OSTF1 OTUD7A OTUD7B P2RX7 P4HA1 PABPC1 PACS2 PADI2 PAFAH1B1 PAG1 PAIP2B PAK5 PALM PALM2AKAP2 PALS1 PAPPA2 PAPSS1 PARK7 PARM1 PARP8 PBX1 PBX3 PCCA PCCB PCDH1 PCDH7 PCF11 PCGF5 PCM1 PCSK6 PCYT1B PDE2A PDE4B PDE4DIP PDE6B PDE6D PDE8A PDGFD PDHX PDIA2 PDK1 PDK4 PDLIM3 PDS5A PDS5B PDZD2 PDZD8 PDZRN4 PEAK1 PEBP1 PEG10 PELI1 PER1 PER3 PES1 PEX14 PEX3 PEX39 PEX5L PEX7 PFDN1 PFDN4 PFN1 PGAP4 PGAP6 PGBD5 PGCKA1 PGK1 PHACTR3 PHACTR4 PHAX PHF19 PHF2 PHF20L1 PHF3 PHIP PHKG2 PHLDB1 PHYHIPL PHYKPL PI16 PIBF1 PICALM PIEZO2 PIGC PIH1D1 PIK3C2B PIK3R1 PILRA PIP4K2A PIP4P2 PIP5K1A PIP5K1B PKIA PKP4 PLA2G4C PLAC8L1 PLAG1 PLCH2 PLCL1 PLCL2 PLCXD3 PLD1 PLD5 PLEKHG1 PLEKHH1 PLEKHH2 PLGRKT PLIN3 PLLP PLOD3 PLP1 PLPP3 PLXDC2 PLXNA3 PLXNB1 PLXNC1 PLXND1 PMP2 PMVK PNISR PNKD PNMA2 PNO1 PNPLA7 POC1B POC5 POFUT1 POGZ POLE POLG POLR1C POLR2F POLR2K POLR3C POMK POU3F3 PPCDC PPFIA2 PPIL1 PPM1B PPM1D PPP1CB PPP1R10 PPP1R12B PPP1R13B PPP1R15A PPP1R16B PPP1R35 PPP1R3C PPP1R7 PPP2R2B PPP2R2C PPP2R2D PPP2R3C PPP2R5A PPP3CA PPP4R4 PPP6R1 PRADC1 PRCP PRDM2 PRDX3 PRELID1 PRELID2 PREPL PREX1 PRICKLE1 PRKACB PRKAR1A PRKAR2B PRKCA PRKCQ PRKCZ PRKD1 PRKX PROM1 PRPF38B PRPF6 PRR5L PRRC2C PRSS48 PRTFDC1 PRUNE2 PSD2 PSD3 PSMA7 PSMB3 PSMD4 PSMD8 PSME3 PSME4 PSMF1 PSRC1 PTGES3 PTMA PTP4A1 PTP4A2 PTPDC1 PTPN11 PTPN12 PTPN4 PTPRD PTPRE PTPRF PTPRU PTRH2 PUDP PURG PXK PYGB QDPR QKI QSOX2 QTRT2 R3HDM2 RAB11FIP3 RAB1A RAB21 RAB22A RAB28 RAB2B RAB30 RAB5IF RAB7B RAB8B RAB9A RABGEF1 RABL3 RAD21 RAD52 RAD54L2 RADX RALA RALGAPA1 RALGDS RANBP17 RANBP2 RANGAP1 RAP1B RAP1GAP RAP1GDS1 RAP2A RAPGEF3 RAPGEF4 RAPGEF5 RARS1 RASA3 RASAL1 RASGEF1B RASGEF1C RASGRF1 RASGRF2 RASSF1 RASSF3 RBFOX1 RBM26 RBM45 RBM4B RBP1 RBPJ RCAN2 RCAN3 RCBTB1 RCHY1 RCOR1 REPS1 REPS2 RER1 RERE RETREG3 REV3L RFLNA RFTN1 RFTN2 RGCC RGN RGS11 RGS2 RHBDL3 RHOBTB1 RHOBTB3 RHOC RHOG RHOQ RHOU RIC1 RIC8B RICTOR RILPL1 RIN2 RIOK1 RIOK2 RLF RMND1 RMP64 RNASE1 RNF11 RNF121 RNF130 RNF138 RNF152 RNF220 RNF34 RNFT2 RNLS RNMT ROBO1 ROBO3 ROR1 RORB RPAP1 RPIA RPL10A RPL13 RPL19 RPL23A RPL27A RPL29 RPL30 RPL31 RPL32 RPL35 RPL37A RPL7A RPL7L1 RPP30 RPP38 RPS10-NUDT3 RPS13 RPS14 RPS15 RPS19 RPS23 RPS27A RPS28 RPS3 RPS6KA2 RPS6KA5 RPS6KC1 RPS7 RPUSD4 RRAGD RRBP1 RSRC2 RTN4 RUFY2 RUNX1 RUNX1T1 RUVBL2 RXRA RYBP RYR2 S100A16 S1PR5 SAC3D1 SAFB2 SALL3 SAMD12 SAMHD1 SAP30 SAP30L SARAF SARS2 SASH1 SCAND1 SCAPER SCARB1 SCARB2 SCCPDH SCD SCD5 SCFD2 SCG3 SCN8A SCNM1 SCRG1 SCRN1 SCYL3 SDC3 SDC4 SDHA SDHAF3 SDK2 SEC13 SEC14L5 SEC22A SEC24B SEC24D SECISBP2L SELENOF SELENOW SEMA3B SEMA3C SEMA4B SEMA4D SEMA6A SEMA6D SEMA7A SENP1 SEPTIN7 SERAC1 SERGEF SERPINB9 SERPINE2 SERPINH1 SERTAD3 SESN1 SETBP1 SETD1A SETD5 SETD7 SETMAR SF1 SF3A3 SFMBT2 SFT2D3 SFXN3 SGCD SGF29 SGIP1 SGK1 SGK2 SGK3 SGTA SH3BP5 SH3D19 SH3GL3 SH3GLB1 SH3PXD2A SH3PXD2B SH3RF1 SH3TC2 SHANK2 SHANK3 SHARPIN SHF SHLD1 SHOC2 SHROOM1 SHROOM4 SHTN1 SIAH2 SIDT2 SIK2 SIK3 SIKE1 SIM2 SIPA1L2 SIRAL1 SIRT2 SIRT3 SIRT4 SKA2 SLAIN1 SLC10A7 SLC11A2 SLC12A2 SLC12A5 SLC12A6 SLC13A3 SLC16A1 SLC16A2 SLC16A9 SLC17A5 SLC1A3 SLC20A1 SLC23A2 SLC24A2 SLC25A12 SLC25A13 SLC25A17 SLC25A24 SLC25A26 SLC25A29 SLC25A33 SLC25A48 SLC26A3 SLC26A7 SLC2A1 SLC2A13 SLC30A4 SLC35E3 SLC35F1 SLC36A1 SLC37A3 SLC38A1 SLC38A2 SLC38A7 SLC38A9 SLC39A1 SLC39A11 SLC41A1 SLC43A2 SLC44A1 SLC45A2 SLC48A1 SLC4A8 SLC50A1 SLC5A11 SLC6A12 SLC6A8 SLC7A11 SLC7A14 SLC7A6 SLC8A3 SLCO1A2 SLCO3A1 SLFN5 SLIRP SLIT2 SLIT3 SLTM SLX9 SMAD9 SMAP2 SMARCA2 SMC4 SMCO4 SMG7 SMIM29 SMOC1 SMS SMYD3 SNAP23 SNAP29 SNAPC5 SNAPIN SNF8 SNRK SNRNP200 SNRNP35 SNRPC SNX1 SNX19 SNX22 SNX24 SNX29 SNX6 SNX9 SOBP SORCS2 SORL1 SORT1 SOX10 SOX2 SP2 SP4 SPACDR SPAG9 SPARC SPATA2L SPCS1 SPDYE2 SPEN SPIN1 SPNS2 SPOCK1 SPOP SPPL3 SPRED1 SPTBN1 SPTLC2 SPTY2D1 SRBD1 SRCIN1 SRD5A3 SREBF1 SREBF2 SRGAP1 SRGAP2 SRGAP2C SRGAP3 SRI SRP19 SRP54 SRPK2 SRRM1 SRRM2 SRSF10 SRSF6 SRSF7 SRSF9 SSBP2 SSBP3 SSR2 ST13 ST18 ST3GAL2 ST3GAL6 ST6GALNAC3 STAC3 STAG2 STARD13 STARD4 STAT2 STEAP1B STIP1 STK10 STMN1 STMN3 STMN4 STPG1 STRBP STRN3 STYX SUCLA2 SUCLG2 SUGCT SULT1A1 SURF1 SV2B SVEP1 SVIP SYCE2 SYNDIG1 SYNGR1 SYNJ2 SYT14 SZT2 TAB3 TADA2B TAF1 TAF1A TAF2 TAF3 TAGLN TANC2 TAOK1 TAOK3 TARBP1 TASOR2 TASP1 TATDN3 TBC1D12 TBC1D4 TBC1D8 TBCA TBCC TBL1X TCEAL9 TCF12 TCF25 TCF4 TCF7L2 TCFL5 TCP1 TCTN3 TDRD3 TEAD1 TECPR1 TECR TEF TERF2IP TESK2 TET3 TEX264 TEX9 TF TFAP2E TFB2M TFIP11 TFPT TGFBR1 TGFBR2 TGS1 THBS4 THEM4 THEMIS2 THOC2 TIAM1 TIMM13 TIMM17A TIMM21 TIMM29 TIMM8B TIMP2 TIPIN TLCD5 TLE2 TLK1 TLL2 TLN2 TLR1 TM2D1 TM7SF3 TMCC1 TMCC2 TMCC3 TMEFF2 TMEM108 TMEM117 TMEM121 TMEM123 TMEM127 TMEM132B TMEM138 TMEM140 TMEM161B TMEM164 TMEM165 TMEM175 TMEM179 TMEM179B TMEM183A TMEM186 TMEM208 TMEM217 TMEM220 TMEM223 TMEM229A TMEM230 TMEM235 TMEM242 TMEM269 TMEM41B TMEM59 TMEM63A TMEM65 TMEM98 TMIGD3 TMOD1 TMOD2 TMPRSS5 TMTC2 TMTC3 TMTC4 TMX4 TNS1 TNXB TOB1 TOB2 TOE1 TOMM7 TOMM70 TOP1 TOP2B TOR1A TOX3 TPM3 TPT1 TRA2B TRAK1 TRANK1 TRAPPC10 TRDMT1 TRIM13 TRIM2 TRIM24 TRIM26 TRIM36 TRIM4 TRIM56 TRIM59 TRIM62 TRIM66 TRIO TRIR TRMT10C TRMT1L TRMU TRNT1 TRPC1 TRPC4AP TRPC5 TRPM6 TRPS1 TSC22D2 TSC22D3 TSG101 TSPAN14 TSPAN15 TSPAN18 TSPAN31 TSPAN5 TTBK2 TTC1 TTC17 TTC28 TTC31 TTC8 TTI2 TTLL3 TTLL7 TTPAL TUBB2B TUBB4A TUBG2 TULP4 TVP23B TXLNG TXNIP TYRO3 TYW3 UBB UBC UBE2B UBE2D2 UBE2D3 UBE2E1 UBE2G1 UBE2H UBE2J2 UBE2K UBE2L3 UBE2O UBE2R2 UBE3A UBE3D UBE4B UBL3 UBLCP1 UBQLN1 UBR2 UBR5 UCHL1 UCHL3 UEVLD UGCG UGT8 UNC5C UNK UQCC5 UQCRQ URI1 URM1 USH1C USP10 USP12 USP2 USP28 USP32 USP33 USP34 USP36 USP40 USP45 USP54 USP9X USP9Y UTP14A UTY VAC14 VAPA VAX1 VEGFA VLDLR VMA12 VOPP1 VPS13A VPS25 VPS29 VPS35 VPS37B VPS37C VSTM2B VTA1 VTI1A WAC WASHC2C WASHC5 WBP1L WBP2NL WDCP WDFY2 WDHD1 WDR11 WDR12 WDR25 WDR3 WDR46 WDR73 WFIKKN1 WHAMM WHR1 WIPF1 WSB1 WWC3 XPC XPO1 XYLT1 YES1 YPEL2 YTHDC1 YTHDF3 YWHAG YWHAQ YWHAZ ZBED5 ZBTB38 ZBTB44 ZC2HC1A ZC3H12C ZC3H13 ZC3H6 ZC3HC1 ZC4H2 ZCCHC14 ZCCHC2 ZCCHC24 ZDHHC11B ZDHHC20 ZDHHC3 ZDHHC7 ZDHHC9 ZFAND2A ZFAND5 ZFP36 ZFP62 ZFP69 ZFP82 ZFPM2 ZFX ZFYVE16 ZFYVE26 ZFYVE28 ZHX2 ZHX3 ZKSCAN3 ZMAT1 ZMPSTE24 ZMYM2 ZNF124 ZNF135 ZNF16 ZNF175 ZNF181 ZNF197 ZNF202 ZNF212 ZNF213 ZNF248 ZNF253 ZNF263 ZNF280D ZNF281 ZNF282 ZNF322 ZNF354A ZNF451 ZNF462 ZNF480 ZNF488 ZNF577 ZNF583 ZNF584 ZNF595 ZNF618 ZNF621 ZNF638 ZNF641 ZNF644 ZNF652 ZNF658 ZNF665 ZNF674 ZNF691 ZNF7 ZNF706 ZNF714 ZNF721 ZNF727 ZNF75A ZNF777 ZNF782 ZNF804B ZNF808 ZNF81 ZNF829 ZNF830 ZNF835 ZSCAN12 ZSCAN23 ZSCAN29

Column: 41467_2023_37437_MOESM11_ESM.xlsx-Oligodendrocytes_7_8-Unnamed_0
Caption: compared to all other cell states in the same cell type (Supplementary Datasets 7, **8**)  Supplementary Dataset 8
Genes (1934): A1BG A2M AASDH ABCA10 ABCA8 ABCB9 ABCC1 ABCF3 ABHD13 ABHD17B ABHD2 ABI1 ABTB2 ACADM ACER3 ACOT13 ACSL1 ACSS1 ACSS2 ACTN2 ACVR1B ACVR1C ADAM12 ADAM23 ADAMTS1 ADAMTS17 ADAMTS18 ADAMTS6 ADAMTSL2 ADAP1 ADARB2 ADCY9 ADD1 ADD3 ADGRL3 ADH5 ADNP ADSS1 AEN AFAP1L2 AFDN AFF3 AFF4 AFG1L AFG2A AGA AGAP3 AGBL5 AGPAT3 AGRN AHI1 AHSA1 AK3 AK4 AK5 AK6 AK7 AKAP12 AKAP13 AKAP6 AKT2 AKT3 ALCAM ALDH1A2 ALDH1A3 ALG10 AMOTL1 AMPH ANGPT2 ANK3 ANKIB1 ANKRD12 ANKRD18A ANKRD28 ANKRD36 ANKRD36B ANKRD36C ANKRD44 ANKRD49 ANKRD50 ANKRD6 ANKS1B ANKZF1 ANLN ANP32A ANP32E ANXA5 AP1S3 AP2B1 AP2M1 AP3B1 AP3M1 AP4E1 APBA1 APCDD1 APOD APOO APP APPBP2 AQR AR ARAF ARHGAP10 ARHGAP17 ARHGAP21 ARHGAP23 ARHGAP32 ARHGAP42 ARHGEF12 ARHGEF28 ARHGEF4 ARID3B ARID4A ARID4B ARID5B ARNT ARPP21 ARRB1 ARRDC2 ASAP2 ASB14 ASPA ASPRV1 ASTN1 ATF3 ATF7IP2 ATG16L2 ATOH8 ATP11A ATP11B ATP1A1 ATP2B1 ATP2B4 ATP5MC2 ATP5MG ATP5PB ATP5PD ATP6V0A1 ATP8A2 ATP8B1 ATP9A ATRNL1 ATXN7 ATXN7L3B AVPI1 B3GALT6 B3GLCT B3GNT2 B4GALT2 BAALC BAG1 BAHCC1 BANP BASP1 BAZ2B BCAS1 BCAS2 BCDIN3D BCHE BCL10 BCL2L2 BCL6 BEND7 BHLHE41 BIRC6 BLID BLMH BLOC1S4 BLTP2 BLZF1 BMP7 BMP8A BMPER BMS1 BNIP3L BPNT1 BRD10 BRF1 BRINP1 BRIX1 BRMS1L BROX BRPF3 BRWD1 BTBD10 BTBD16 BTBD9 BTD BTG2 BTN2A1 BZW1 C11orf71 C19orf25 C1GALT1C1 C1orf162 C1orf198 C1orf21 C2 C2CD2 C2orf68 C2orf76 C5orf34 C8orf33 CA13 CAAP1 CACNA2D4 CACYBP CADM2 CADPS CAMK2N1 CAPRIN2 CARF CARM1 CASC3 CASP3 CASQ2 CASZ1 CAT CBFA2T2 CCDC107 CCDC121 CCDC127 CCDC137 CCDC163 CCDC167 CCDC17 CCDC200 CCDC88A CCNB3 CCNY CCPG1 CCT2 CCT7 CD164 CD22 CD81 CDC14B CDC27 CDC34 CDC40 CDC42BPB CDH8 CDK14 CDK18 CDK5RAP2 CDKL2 CDKN1C CDKN2A CDKN2AIP CDKN2B CECR2 CEP126 CEP15 CEP170 CEP57 CEP97 CEPT1 CERS3 CERS6 CERT1 CFAP20 CFAP73 CFAP97 CFL1 CGRRF1 CHD7 CHGB CHORDC1 CHPT1 CHRM5 CHRNA6 CHRNA7 CHST3 CHST9 CHSY3 CHTF8 CHUK CHURC1-FNTB CIAO2A CILK1 CIRBP CKB CKMT1B CLCA4 CLDND1 CLEC11A CLK1 CLK2 CLK4 CLMN CLPTM1L CNIH4 CNKSR2 CNP CNTN1 CNTN2 CNTN3 CNTNAP3 COA4 COA6 COA7 COL11A1 COL18A1 COL25A1 COL9A1 COLGALT2 COLQ COMMD6 COMMD8 COP1 COPRS COPS3 COQ3 CORO1C CORO2B COX10 COX5A COX6C CPB1 CPD CPE CPEB1 CPEB4 CPNE2 CPNE3 CPSF6 CPT2 CPXM2 CRB2 CREB1 CRLF1 CRLF3 CRTC3 CRYAB CRYBG3 CSMD2 CSMD3 CSNK1A1 CSRNP3 CST3 CSTPP1 CTDSPL CTNNA3 CTNND2 CTR9 CTSO CTTNBP2NL CUL5 CXXC4 CYB561A3 CYBRD1 CYP20A1 CYRIA CYTH1 DAAM1 DAAM2 DACT3 DBP DCAF10 DCAF13 DCAF8 DCBLD1 DCBLD2 DCP1B DCPH1 DCUN1D4 DDO DDX10 DECR1 DENND1B DENND2C DENR DEPTOR DESI2 DGKD DGKH DGKZ DGLUCY DHDDS DHRS1 DHRS4 DHRS7B DICER1 DIP2B DIP2C DIPK1C DIRAS2 DIS3L2 DISC1 DIXDC1 DLC1 DLG1 DLGAP1 DMD DMRTA2 DNAJA1 DNAJA4 DNAJB1 DNAJB12 DNAJB13 DNAJB2 DNAJC19 DNM2 DNM3 DOCK5 DPAGT1 DPM3 DPP10 DPY19L2 DPYD DPYSL5 DR1 DRAM2 DRD4 DUSP1 DUSP22 DUSP8 DVL1 DYM DYNC1I1 DYNLT1 DYRK1A DYSF E2F5 E2F6 EBPL ECE1 ECI2 EDIL3 EEF2K EEIG1 EEIG2 EEPD1 EFCAB11 EFR3B EGLN3 EGR1 EID2 EIF2A EIF2S1 EIF3I EIF4E2 ELMO1 ELOVL2 ELOVL5 ELP2 EMILIN2 EML1 EML5 EML6 ENOX2 ENPP2 ENPP6 ENTREP1 EP300 EPB41L2 EPB41L3 EPB41L4A EPB41L4B EPC1 EPC2 EPHB2 EPHX2 EPM2AIP1 EPN2 EPS15 ERBB4 ERCC3 ERCC6 ERCC8 ERGIC3 ERLN ERMN ERMP1 ERO1A ERO1B ESD ESF1 ESRRG ETV6 EXD2 EXOC6 EXOC7 EXOC8 FABP3 FAM110C FAM114A2 FAM135B FAM13A FAM167A FAM168B FAM169A FAM171A1 FAM222A FAM234A FAM241A FAM3C FAM53A FAM78B FANCL FAR2 FBLN2 FBXL14 FBXL19 FBXO28 FBXO32 FBXO34 FBXO5 FBXO7 FBXW11 FBXW5 FBXW7 FCHO1 FCHSD2 FDPS FEM1C FGD4 FGF12 FGFR2 FHIP1B FHL1 FIGN FIGNL1 FILIP1L FKBP5 FLACC1 FLOT1 FNBP1 FNDC3A FOS FOXK1 FOXO3 FRMD4B FRMD6 FRMPD1 FRS2 FRY FUBP3 FUS FUT8 FUT9 FZD3 GAB1 GABARAP GABARAPL1 GABARAPL2 GABRB1 GADD45B GADD45G GALNS GALNT13 GALNT2 GAPVD1 GARNL3 GAS7 GASK1B GATM GCA GCC1 GCFC2 GDA GDAP1 GDE1 GDF11 GEMIN2 GFOD1 GFRA1 GGH GGT1 GHR GLCCI1 GLCE GLDN GLI4 GLRB GLRX GLUL GM2A GMFB GNAO1 GNE GNG12 GNG8 GNPDA2 GNPTAB GOLGA7 GOLGA8A GOLIM4 GOLPH3 GORAB GOSR1 GOT1 GPAT4 GPHN GPIHBP1 GPM6A GPM6B GPR137C GPR158 GPR62 GPSM1 GPT2 GRAMD1B GRAMD2B GRB10 GREB1L GREM1 GRIA2 GRIA4 GRID1 GRID2 GRIK2 GRK3 GRM3 GRM7 GRM8 GRWD1 GTF2A2 GTF2E1 GTF2F2 GTF2H1 GTF2H2 GTF2IRD1 GTF3C5 GTF3C6 GTPBP2 GUCY1A2 GUCY1B1 GYG1 GYS1 H2AC6 H2AC8 H2BC11 H2BC18 H3-3B HAPLN2 HARBI1 HARS1 HAX1 HBP1 HDAC2 HDAC5 HEATR3 HECTD1 HECTD2 HECTD4 HEG1 HELQ HERPUD2 HES6 HEXIM2 HEY2 HFM1 HHIP HIP1R HK2 HMBOX1 HMGCLL1 HMGN1 HMSD HMX1 HNMT HNRNPU HNRNPUL1 HPCAL1 HS3ST5 HS6ST1 HSD17B4 HSD17B6 HSDL1 HSF2 HSP90AA1 HSP90AB1 HSPA12A HSPA1A HSPA1B HSPA4L HSPA8 HSPA9 HSPB1 HSPD1 HSPE1-MOB4 HSPH1 HYLS1 ICE1 IDH3G IER2 IFIT2 IFNGR2 IGF1R IGFBP7 IGSF1 IKBIP IKZF2 IL11RA ILKAP IMPG2 INF2 ING2 INSIG1 INSYN2B INTS12 INTS14 INTS6 INTU IP6K3 IPCEF1 IPO5 IQCB1 IQCE IQGAP1 IRAK1BP1 IRAK2 IREB2 IRF1 IRS1 ITCH ITGA1 ITGA2 ITGA6 ITGAV ITGB8 ITIH6 ITM2A ITPK1 ITPR2 ITSN2 IWS1 IZUMO4 JAGN1 JAKMIP3 JAM3 JCAD JMJD1C JPT2 JUN JUNB KANK1 KAT6B KCNAB1 KCNH5 KCNIP1 KCNIP4 KCNJ9 KCNK10 KCNMA1 KCNMB3 KCNMB4 KCNS3 KCTD4 KCTD8 KDM2A KDM2B KDM3A KDM6A KEL KHDRBS1 KHK KIAA0930 KIAA1191 KIAA1217 KIF13B KIF1A KIF1B KIF5A KIF5B KIF5C KIFAP3 KIFBP KLF12 KLF13 KLF3 KLF6 KLHDC2 KLHDC3 KLHL2 KLHL20 KLHL29 KLHL5 KLHL8 KLRC4-KLRK1 KMT2C KMT5B KRT10 KRTCAP2 KTN1 L3MBTL4 LAMTOR1 LANCL1 LASP1NB LATS1 LCA5 LDB3 LDHB LDLRAD3 LDLRAP1 LEPROTL1 LETM2 LGI4 LGR4 LGR5 LHFPL2 LHFPL3 LHFPL6 LIMCH1 LIMK2 LIMS1 LIN54 LIN7B LIN9 LMOD1 LONP2 LONRF1 LPAR1 LPCAT4 LPL LRAT LRATD2 LRFN2 LRMDA LRP1 LRP11 LRP12 LRP1B LRP2 LRP4 LRP6 LRRC1 LRRC37B LRRC39 LRRC4B LRRC63 LRRC7 LRRTM3 LRRTM4 LSAMP LSM10 LSM3 LTAP1 LUZP2 LYPLA1 LYPLAL1 LYRM7 LYSMD2 MAB21L3 MAD1L1 MAD2L1BP MAEA MAGEC3 MAGED1 MAGEF1 MAGI3 MAGOHB MAMDC2 MAML2 MAN1A2 MAN1C1 MANEA MANF MANSC1 MAP1B MAP1LC3A MAP1LC3B MAP2 MAP2K6 MAP3K2 MAP4 MAP4K4 MAP7 MAPK10 MAPK3 MAPK6 MAPKAPK3 MAPRE2 MARCHF1 MARCHF3 MARK1 MARK3 MAST3 MAT2A MATN2 MBNL3 MBOAT1 MBOAT2 MBP MCM3 MCM6 MCM9 MCMDC2 MCRIP2 MCU MDGA2 MED1 MED13L MED23 MED28 MED31 MED4 MEGF10 MET METTL21A METTL24 METTL6 MGAT1 MGAT5 MGME1 MIA3 MICAL3 MINDY2 MINDY3 MIPEP MITF MLEC MLLT10 MLLT11 MLXIP MMADHC MMP24 MN1 MNT MOB3B MOBP MOGS MORF4L1 MOSMO MPDZ MPPE1 MPPED2 MPZL1 MRAP MRM3 MRPL13 MRPL2 MRPL34 MRPL37 MRPL40 MRPL46 MRPS15 MRPS18C MRPS21 MRPS33 MRPS35 MRPS7 MSL2 MSRA MT-CO1 MTARC1 MTBP MTCH1 MTG2 MTMR10 MTMR11 MTRES1 MTURN MTUS1 MUS81 MVB12B MVP MXD1 MXI1 MXRA7 MYCN MYDGF MYH9 MYL12B MYO10 MYO1E MYO5A MYO6 MYO9B MYOT N4BP1 N4BP2 NAA35 NAA50 NAALAD2 NAIP NALCN NALF1 NAMPT NANS NAP1L2 NAP1L4 NAPEPLD NAT9 NAV2 NAV3 NBEA NBPF14 NBPF19 NBPF26 NCALD NCAM2 NCAPD2 NCBP2 NCBP2AS2 NCK1 NCKAP1 NCOA5 NCOA7 NCOR1 NDC1 NDE1 NDFIP1 NDFIP2 NDRG1 NDUFA12 NDUFA6 NDUFAB1 NDUFAF2 NDUFAF8 NDUFB11 NDUFB5 NDUFB9 NDUFS3 NECAB1 NECTIN3 NEDD4L NEDD9 NEMF NEO1 NFATC1 NFIC NFIX NFRKB NFYA NINL NIT1 NKAIN2 NKTR NKX2-2 NLGN1 NLGN3 NLGN4X NLN NME6 NOL11 NOL4 NOL4L NOM1 NOMO3 NOP58 NOS1 NOTCH2 NPC1 NPIPB3 NPIPB9 NR1D2 NR2F1 NR4A1 NRBF2 NRGN NRXN3 NSD3 NSDHL NSMCE2 NT5C NT5C3B NT5DC1 NTAN1 NTM NTRK2 NUAK1 NUAK2 NUDT1 NUDT13 NUDT7 NUF2 NUFIP1 OCLN ODC1 OGFRL1 OLA1 OLIG1 OLIG2 OMG OOEP OPALIN OPLAH OPN3 ORC4 ORC5 OSBPL11 OSBPL5 OSBPL9 OSGEPL1 OSTF1 OSTM1 OTUD7A OTUD7B OVGP1 OXLD1 P2RX6 P4HA1 PACS2 PAFAH1B1 PAK5 PALS1 PANK3 PARD3 PARM1 PARN PARP11 PARP4 PARP8 PBX1 PC PCCB PCDH11X PCDH11Y PCDH17 PCDH19 PCDH7 PCDH9 PCDHB4 PCED1A PCF11 PCGF5 PCMTD2 PCNA PCSK5 PCSK6 PDE1A PDE3A PDE3B PDE4B PDE4D PDE4DIP PDE6B PDE8A PDGFC PDHA1 PDIA2 PDIK1L PDZD2 PDZD7 PDZRN4 PEAK1 PER2 PER3 PEX5L PEX6 PEX7 PFAS PFDN1 PFKFB3 PGBD2 PGK1 PGLS PHAX PHF19 PHF20L1 PHF23 PHF7 PHF8 PHIP PHLDB1 PHTF2 PHYHIPL PI16 PIAS2 PIAS4 PIBF1 PICALM PID1 PIEZO2 PIGB PIGC PIGT PIGX PIP4K2A PIP5K1B PIWIL2 PKD2L2 PKIA PKM PKP2 PLA2G4C PLA2R1 PLAAT5 PLAG1 PLCB1 PLCB4 PLCD4 PLCL2 PLEKHA5 PLEKHA6 PLEKHH2 PLIN3 PLK3 PLLP PLOD3 PLP1 PLPPR1 PLXNA3 PLXND1 PMEPA1 PMP2 PMPCA PMPCB PNKD PNPLA7 POFUT1 POFUT3 POGLUT1 POGZ POLE4 POLR2D POLR2K POLR2L POLR3B POLR3E POLR3G POPDC1 PPCDC PPFIA2 PPHLN1 PPIL1 PPM1E PPM1G PPP1R12B PPP1R15A PPP1R3C PPP1R9A PPP2R2A PPP2R2C PPP2R3A PPP2R5A PPP3CA PPP3CC PPP5C PRADC1 PRAG1 PRAM1 PRDX6 PREX1 PREX2 PRKAA2 PRKACB PRKCQ PRKCZ PRKD1 PRKX PRPSAP1 PRTG PRXL2A PSMA1 PSMB3 PSME3 PSME3IP1 PSME4 PSORS1C1 PSPC1 PSTK PTAR1 PTGES3 PTN PTP4A2 PTPN11 PTPRE PTPRH PTPRU PTRH2 PUM1 PUS3 PXDNL PXK PXN PYGB PYGL PYGO1 QKI QSOX2 R3HDM2 RAB11FIP4 RAB1A RAB21 RAB23 RAB28 RAB29 RAB30 RAB39B RAB3IP RAB40B RAB5IF RAB9A RAD18 RADIL RAE1 RALA RALGAPA1 RALGPS2 RAP1B RAP1GAP RAP1GDS1 RAPH1 RASA3 RASAL2 RASGRF1 RASGRF2 RASSF1 RASSF3 RBM15 RBM23 RBM26 RBM28 RBMS1 RCAN2 RCBTB1 RCC1 RCN1 RCOR1 RDH14 REDIC1 REEP1 REEP4 RELT RETREG1 RETREG3 REV3L RFTN1 RFWD3 RGCC RGMB RGS2 RHBDL3 RHOQ RIC8B RILPL1 RIOK1 RIOK2 RLF RMND5A RMP64 RNASEL RNF121 RNF130 RNF138 RNF144A RNF150 RNF152 RNF157 RNF185 RNF217 RNF220 RNF38 RORA RORB RPA3 RPF1 RPH3AL RPL10A RPL11 RPL13 RPL15 RPL21 RPL22 RPL24 RPL29 RPL31 RPL32 RPL35A RPL36AL RPL41 RPLP0 RPN2 RPP25L RPP30 RPP38 RPS10-NUDT3 RPS15A RPS19BP1 RPS2 RPS27A RPS4X RPS6KA2 RPS6KA5 RPS7 RRAGA RRAS2 RRP15 RSL1D1 RSPO2 RTN1 RUNX1T1 RUVBL1 RXRA RYR2 S1PR5 SAC3D1 SAE1 SAMD12 SAMD4A SANBR SAP18 SASH1 SATB2 SAV1 SBF2 SCAND1 SCAP SCARA3 SCARB1 SCCPDH SCD5 SCN1B SCN3A SCN4B SCN9A SCNM1 SCO1 SDC3 SDC4 SDF2 SDF2L1 SDHA SDHAF3 SEC14L5 SEC24B SELENOF SEMA3B SEMA3C SEMA3D SEMA3E SEMA4B SEMA4D SEMA6D SEMA7A SEPTIN3 SEPTIN7 SERAC1 SERPINB9 SERTAD3 SERTAD4 SESTD1 SETD1A SETD9 SETMAR SF3A3 SFMBT2 SFT2D3 SGCD SGCZ SGF29 SGK1 SGMS1 SGPP1 SGSM1 SGTA SGTB SH2B3 SH3BGRL2 SH3GL3 SH3PXD2B SH3RF1 SH3RF3 SH3TC2 SHARPIN SHF SHLD1 SHROOM4 SIAH2 SIDT2 SIK3 SIM2 SIMC1 SINHCAF SIRAL1 SIRPA SIRT4 SLAIN1 SLC10A1 SLC10A6 SLC11A2 SLC12A2 SLC12A6 SLC13A3 SLC16A7 SLC16A9 SLC20A2 SLC24A2 SLC25A12 SLC25A13 SLC25A19 SLC25A33 SLC25A5 SLC26A3 SLC26A7 SLC27A1 SLC27A5 SLC2A13 SLC30A1 SLC33A2 SLC35B1 SLC35E3 SLC35F1 SLC35G1 SLC35G2 SLC36A1 SLC37A3 SLC38A1 SLC39A1 SLC39A11 SLC41A1 SLC41A2 SLC43A2 SLC44A5 SLC48A1 SLC4A8 SLC50A1 SLC5A11 SLC60A1 SLC6A15 SLC6A8 SLC8A3 SLIRP SLX9 SMAD9 SMAP1 SMARCA2 SMCO4 SMOC1 SMPDL3A SMYD3 SNAP47 SNAP91 SNAPC5 SNRK SNRNP200 SNRNP40 SNRPA1 SNRPE SNX1 SNX19 SNX2 SNX29 SNX7 SOCS4 SOCS5 SON SORCS2 SORL1 SORT1 SOX2 SOX5 SOX6 SP2 SP3 SP4 SPAG1 SPARC SPATA2L SPDL1 SPIN2B SPIRE1 SPNS2 SPOCK1 SPOCK3 SPOP SPOPL SPP1 SPPL3 SPTY2D1 SRFBP1 SRGAP1 SRGAP3 SRI SRRM1 SRSF10 SRSF12 SRSF6 SRSF7 SSBP2 SSBP3 SSR2 SSR3 ST18 ST3GAL2 ST3GAL6 ST6GALNAC3 STARD13 STARD3 STAT2 STIM1 STIP1 STK17A STMN3 STN1 STRN3 STX7 SUCLA2 SUGCT SULT1A1 SV2B SVEP1 SYCE2 SYNJ2 SYNRG SYT16 TACR3 TAF12 TAF8 TAFA5 TAOK1 TAOK2 TAOK3 TAX1BP1 TAX1BP3 TBC1D12 TBC1D23 TBC1D4 TBC1D9 TBCA TBPL1 TBX19 TCEAL1 TCEAL9 TCF12 TCF7L2 TCFL5 TEAD1 TENM1 TEPSIN TERF2IP TESK2 TET2 TET3 TEX10 TEX22 TEX264 TFB2M THBS4 THEMIS THEMIS2 THRB THTPA THUMPD2 TIAM1 TIGAR TIGD7 TIMELESS TIMM17A TIMM21 TIMM29 TIMM8B TIMP1 TIMP2 TINCR TJAP1 TLE2 TLK2 TLN2 TM9SF3 TMC6 TMCC2 TMEFF2 TMEM108 TMEM123 TMEM132B TMEM139 TMEM140 TMEM163 TMEM165 TMEM178A TMEM179B TMEM183A TMEM186 TMEM208 TMEM220 TMEM231 TMEM244 TMEM269 TMEM273 TMEM47 TMEM59 TMEM63A TMEM64 TMEM69 TMEM70 TMEM87B TMEM94 TMEM98 TMLHE TMPRSS5 TMTC2 TMTC3 TMTC4 TMUB2 TMX1 TMX3 TNIK TNRC18 TNS1 TNS3 TNXB TOMM7 TOP2B TOR1A TOX TP53BP1 TPD52L1 TRA2B TRABD TRAF3 TRAFD1 TRAPPC9 TRDMT1 TRIM62 TRIQK TRIT1 TRMT10C TRMT2A TRNT1 TRPC4AP TRPM6 TRPS1 TRPV3 TRPV5 TRPV6 TSC22D1 TSC22D2 TSFM TSG101 TSHZ3 TSPAN11 TSPAN15 TSPAN18 TSPAN3 TSPAN5 TSPAN7 TSPAN9 TSR1 TSR3 TTC1 TTC17 TTC28 TTC31 TTC5 TTC8 TTI2 TTLL5 TTLL7 TTPAL TUBB2B TUFT1 TULP4 TVP23B TXNDC9 TXNIP TYW2 TYW3 UBB UBC UBE2B UBE2D3 UBE2E1 UBE2E3 UBE2G1 UBE2O UBE2R2 UBE3A UBE3D UBE4B UBLCP1 UBTD2 UCHL3 UGCG UNC5C UQCC2 UQCC3 UQCC6 UQCRC2 UQCRFS1 UQCRQ URI1 USE1 USF3 USH1C USP2 USP28 USP32 USP48 USP50 USP9X UST UTP14A UTP15 UTP3 VAMP1 VAX1 VCAN VCL VDAC2 VDAC3 VEGFA VGLL4 VMA12 VOPP1 VPS13A VPS25 VPS37B VPS72 VSTM4 VTA1 VTI1A VTI1B VWF WAC WASF1 WASHC5 WBP2NL WDFY1 WDFY2 WDFY3 WDR12 WDR17 WDR46 WDR55 WDR83 WHRN WIPF1 WIPI1 WLS WSB1 WTIP WWP1 WWP2 XIAP XKR6 XKR9 XRCC2 YIPF2 YIPF4 YIPF5 YPEL2 YTHDF3 YWHAG YWHAQ YWHAZ YY1AP1 ZBTB38 ZBTB48 ZC3H13 ZC3H6 ZC3HC1 ZC4H2 ZCCHC14 ZDBF2 ZDHHC15 ZDHHC16 ZDHHC20 ZDHHC3 ZDHHC9 ZEB1 ZFAND2A ZFAND3 ZFAND5 ZFP36 ZFP57 ZFP82 ZFPM2 ZFTRAF1 ZFX ZFYVE16 ZHX2 ZHX3 ZKSCAN3 ZMAT1 ZMAT3 ZMPSTE24 ZMYM2 ZMYND8 ZNF106 ZNF124 ZNF138 ZNF143 ZNF146 ZNF16 ZNF175 ZNF202 ZNF213 ZNF232 ZNF239 ZNF257 ZNF260 ZNF282 ZNF287 ZNF329 ZNF334 ZNF33B ZNF34 ZNF347 ZNF354A ZNF383 ZNF384 ZNF397 ZNF425 ZNF428 ZNF45 ZNF451 ZNF462 ZNF48 ZNF501 ZNF514 ZNF516 ZNF521 ZNF534 ZNF536 ZNF543 ZNF570 ZNF571 ZNF582 ZNF583 ZNF598 ZNF611 ZNF615 ZNF639 ZNF658 ZNF665 ZNF711 ZNF721 ZNF774 ZNF808 ZNF813 ZNF829 ZNF843 ZNF845 ZNF852 ZNRF2 ZSCAN23 ZSCAN31 ZSCAN9 ZSWIM9 ZXDB
